Paper: PMC4883595
Source: Rummagene, which extracts columns of genes from supplementary tables. Genes are given as human symbols even where the study used another organism, and not in the table's order.

Column: nihms770340.nxml--Gene
Caption: A summary overview of some promising candidate genes for follow-up work is provided in **Table 1**  Selected candidate genes implicated by bioinformatics analysesFifteen candidate genes implicated most consistently across various analyses. To assemble this list, each gene in a DEPICT-defined locus (Supplementary Information section 4.5) was assigned a score equal to the number of criteria it satisfies out of ten (see Supplementary Table 4.1 for details). The DEPICT prioritization P-value was used as the tiebreaker. “SNP”: the SNP in the gene's locus with the lowest P-value in the EduYears meta-analysis. “Syndromic”: which, if any, of three neuropsychiatric disorders have been linked to de novo mutations in the gene (Supplementary Information section 4.6). “Top-ranking gene sets”: DEPICT reconstituted gene sets of which the gene is a top-20 member (Supplementary Table 4.5.1). The three most significant gene sets are shown if more than three are available. ID, intellectual disability; ASD, autism spectrum disorder; SCZ, schizophreniaTBR1MEF2CZSWIM6BCL11ACELSR3MAPTSBNO1NBASNBEASMARCA2MAP4LINC00461POU3F2RAD54L2PLK2
Genes (14): MAP4, NBAS, SMARCA2, RAD54L2, NBEA, POU3F2, MEF2C, MAPT, CELSR3, SBNO1, ZSWIM6, PLK2, BCL11A, TBR1
